Paper: PMC8287217
Source: Rummagene, which extracts columns of genes from supplementary tables. Genes are given as human symbols even where the study used another organism, and not in the table's order.

Column: mmc2.xlsx-Table_S1-Unnamed_8
Caption: Multimedia component 2
Genes (51): ACP3, AHR, AKAP6, APOF, ARHGAP40, ARMH4, ARSB, BOLA3, CAMK2D, CCDC39, CCDC91, CFAP61, CHCHD6, CLDN16, CLIP1, CNTN5, CUX1, DAB1, DCBLD1, EPHA2, ERP44, FBLN1, GSTM5, IFT122, JADE1, KIF13A, KLHL29, LINGO1, LPXN, MAPKAP1, MAST4, PCDH19, PDE7B, PLCL2, POLR1A, PPFIA1, PRDM10, PTPN13, RCAN2, SEMA3A, SPEN, SSB, STAG2, STK3, TBC1D1, TRAPPC11, VMP1, WAC, WDFY3, ZNF219, ZNF583

Column: mmc2.xlsx-Table_S1-Unnamed_9
Caption: Multimedia component 2
Genes (20): AGAP1, ARL6IP6, BBS2, BCAS3, CCNE1, CXCL6, CXCL8, DISP3, FAM114A2, FAM53A, GJD3, IFFO2, LCORL, MYL10, NRSN1, PPIF, PYGO1, RASGRF2, SLC6A19, ZNF706

Column: mmc2.xlsx-Table_S3-Unnamed_1
Caption: Multimedia component 2
Genes (44): ACP3, AGAP1, AHR, ARHGAP40, ARL6IP6, ARSB, BBS2, BCAS3, CAMK2D, CCDC91, CCNE1, CLDN16, CLIP1, CUX1, CXCL8, DCBLD1, EPHA2, ERP44, FBLN1, GJD3, IFT122, JADE1, KIF13A, LCORL, LPXN, MAPKAP1, MAST4, NRSN1, PDE7B, PLCL2, PPFIA1, PPIF, PRDM10, PTPN13, PYGO1, RASGRF2, SLC6A19, STAG2, STK3, TBC1D1, VMP1, WAC, WDFY3, ZNF706
